Paper: PMC3459583
Gene lists read by software from the paper's tables and supplementary files (Rummagene). Names were converted to human gene symbols, whatever the organism studied; row order is not kept.

Column: v1.xml-Table_2-Damagedbase_type
Genes (8): MBD4 NEIL1 NEIL2 NEIL3 NTHL1 OGG1 SMUG1 TDG

Column: v1.xml-Table_3-BER_proteins
Genes (6): APEX1 NEIL1 OGG1 PARP1 SMUG1 XRCC1
